Gene lists read by software from the paper's tables and supplementary files (Rummagene). Names were converted to human gene symbols, whatever the organism studied; row order is not kept.

Genes (13): AIPL1, CNGA1, CRX, GUCA1B, MPP4, NR2E3, NRL, OPN1MW, PDE6A, PDE6B, RHO, RP1, SAG
Column: pone.0182983.s014.xls-Blad1-GeneName; pone.0182983.s014.xls-Blad2-GeneName
Caption: we made an overview of the measured expression levels of possible photoreceptor contaminating genes (**S7 Table**)  Mean expression and standard deviation of the measured expression of photoreceptor genes.(XLS)  Click here for additional data file

Genes (12): AIPL1, CNGA1, CRX, GUCA1B, MPP4, NRL, OPN1MW, PDE6A, PDE6B, RHO, RP1, SAG
Column: pone.0182983.s014.xls-Blad2-GENE

Genes (58): ADAM9, APOE, ARL6, ATF6, BBS1, BBS2, BEST1, C2, C3, CA4, CEP290, CETP, CFAP410, CFAP418, CFB, CFH, CFHR2, CFHR4, CFHR5, CNNM4, CRB1, CX3CR1, CYP4V2, ERCC6, F13B, FBLN5, GDF6, HK1, HMCN1, HTRA1, IFT140, IMPG2, KCNJ13, KLHL7, LIPC, LRAT, MERTK, NMNAT1, OFD1, OR2W3, OTX2, PROM1, PRPF4, RAB28, RDH5, RGR, RIMS1, RLBP1, RPE65, SLC45A2, SPATA7, SPP2, TIMP3, TOPORS, TTC8, TYR, TYRP1, USH2A
Column: pone.0182983.s012.xlsx-Sheet1-Gene_Name
Caption: which we provide in the supplementary files for the interested reader (S1 Fig and **S5 Table**)  Expression of genes in the IE and RPE that are involved in genetic retinal diseases originating in the RPE.(XLSX)  Click here for additional data file

Genes (651): ABCA1, ABCA4, ABCA5, ABCA7, ABCC5, ABCG4, ABR, ACBD5, ACE2, ACSL6, ADAD2, ADAM8, ADAMTS19, ADAMTS3, ADAMTSL4, ADCY1, ADCY9, ADORA2B, ADRA2C, AFF2, AGAP1, AGPAT3, AIPL1, AKAP11, ALDOC, ALPG, ALPK1, AMMECR1, ANGPTL4, ANK1, ANKFY1, ANKK1, ANKRD18A, ANKRD33, ANKRD33B, ANO2, APOBEC2, APOBEC3A, APOLD1, ARHGAP18, ARHGEF10, ARHGEF7, ARID3B, ARK2C, ARL3, ARL6IP1, ARMC9, ARR3, ASPNAT, ATCAY, ATP10B, ATP1B1, ATP1B2, ATP6V0D2, ATXN7, AUTS2, B2M, B4GALT1, BAIAP2L2, BCAT1, BCOR, BDP1, BEST1, BLM, BLTP1, BMP6, BMP7, BTBD8, BZW2, C6orf62, CA14, CABP4, CABP5, CACNA1F, CACNB2, CALB1, CAMK1D, CAMSAP1, CAPN1, CAPS2, CARTPT, CASQ1, CATSPER2, CCDC177, CCDC181, CCNO, CCSAP, CD52, CDH12, CDH3, CDHR1, CDHR5, CDKL5, CELF2, CELF3, CFAP161, CFAP43, CFAP52, CFH, CHADL, CHD7, CHRNA3, CHRNB2, CHTF18, CIMIP2B, CITED4, CKB, CLCN2, CLDN10, CLIC6, CLTB, CLTRN, CLUL1, CNDP1, CNGA1, CNGA3, CNGB1, CNGB3, CNKSR3, CNNM4, CNTN3, CNTNAP2, COL10A1, COL20A1, COL8A1, COMP, COQ9, CPLX3, CPLX4, CRX, CSF1R, CSPG5, CSRNP3, CTBP2, CTH, CXCR4, CYP26B1, CYTH1, DAAM1, DAO, DCX, DDC, DDX17, DEFB119, DENND1B, DGKE, DHCR7, DISC1, DLG4, DMD, DNAAF4, DNAH2, DNER, DNM1, DNM3, DOK6, DPF3, DPYSL4, DSCAML1, DST, DTNBP1, DUSP4, DUSP6, EBF1, EBLN2, ECT2, EDIL3, EFR3B, EGFLAM, ELOVL2, ELOVL4, ELSPBP1, EML1, EPAS1, EPB41L4B, EPHA3, ERMN, ESRRB, ESRRG, EVL, EXOC3L2, EXOC6, EXT1, EYS, F2RL2, FABP12, FABP7, FADS1, FADS2, FAIM, FAM124B, FAM161A, FAM169A, FAM221A, FGD4, FGG, FICD, FLRT2, FOXD1, FOXL2, FRMD4A, FRMPD2, FUT3, FUT6, FYB2, GABRA1, GABRB1, GABRG1, GABRG2, GALNT11, GBE1, GCH1, GDF10, GDF11, GDPD5, GEN1, GGT6, GIGYF1, GLCCI1, GNAO1, GNAT1, GNAT2, GNAZ, GNB1, GNB3, GNG13, GNGT1, GNGT2, GNL3L, GPAM, GPATCH2L, GPLD1, GPR137C, GPR157, GPR4, GPSM1, GRAMD1C, GRIA2, GSG1, GSKIP, GUCA1A, GUCA1B, GUCA1C, GUCY2F, GZMB, HACD3, HBB, HCN1, HEXA, HGD, HK2, HMGN1, HR, HS3ST3B1, HTRA1, IBA57, IFITM10, IGF2BP2, IGSF9, IL7R, IMPDH1, IMPG1, IMPG2, INA, INIP, INPP5K, INSM2, IRX2, ISL1, ITGA8, ITGB8, ITM2C, ITSN1, KANK1, KAT6A, KBTBD11, KCNA5, KCNB1, KCNC2, KCNH6, KCNJ14, KCNMA1, KCNV2, KCTD4, KDM4C, KHDRBS2, KHSRP, KIDINS220, KIF13A, KIF25, KIRREL2, KIZ, KLHL34, KLHL4, KLHL41, KLK11, KMT2A, LARGE2, LAX1, LENG8, LGALSL, LHFPL3, LHFPL4, LILRB3, LIPE, LIPG, LIPH, LMOD3, LRAT, LRCH1, LRFN2, LRP8, LRRC46, LRRC8A, LRRFIP1, LSMEM1, LSR, LYG2, LYZL4, MAGI1, MAK, MAP2, MAP2K6, MAP3K10, MAP6D1, MARVELD3, MAST1, MCF2L, MCTP2, MEAK7, MFSD2A, MGST1, MKX, MLC1, MMP9, MOK, MPP4, MROH7, MTCL1, MTX3, MYH14, MYL4, MYO1C, MYRF, MYRFL, MYRIP, MYT1, N4BP2, NANOG, NCAPH, NCKAP5, NDC80, NEDD4L, NEFH, NEFL, NETO2, NEURL1, NEUROD1, NEUROD2, NEUROD4, NIM1K, NOG, NOL4, NOS1, NOX4, NPFF, NPLOC4, NPVF, NR2E1, NR2E3, NR3C1, NRL, NRN1L, NTN4, NTNG2, NXNL1, NXPH1, OGA, OLR1, ONECUT2, OPCML, OPHN1, OPN1LW, OPN1SW, OR51E2, ORC6, OSTM1, PACSIN1, PAQR4, PBX4, PCBP4, PCDH15, PCMTD2, PCP2, PCSK1, PDC, PDE4C, PDE6A, PDE6B, PDE6C, PDE6G, PDE6H, PDE8B, PDGFRB, PDZD7, PDZRN3, PHC3, PHF20, PHF20L1, PHF21B, PHLDB2, PHLPP2, PITPNA, PITPNM2, PIWIL1, PLA1A, PLA2G4C, PLA2G5, PLA2G7, PLAAT1, PLAC9, PLCD4, PLCH2, PLPPR4, PLS1, PLVAP, PNPLA3, POGZ, POLR3E, POPDC3, POU4F1, POU5F1, PPEF2, PPFIA2, PPM1N, PPP1R9A, PPP2R2B, PRCD, PRDM13, PRDM16, PRKCB, PRKCQ, PRKX, PRL, PROM1, PRPH2, PRSS23, PTH2R, PTPN13, PTPN3, PTPRG, PXN, QKI, QRFPR, RAB33A, RAB3IP, RABGAP1, RAD54B, RADX, RASL10A, RASSF2, RAX2, RBBP6, RBM46, RBM5, RBP1, RCVRN, RDH10, RDH11, RDH12, RDH5, RDH8, REEP6, RGR, RGS11, RGS16, RGS9BP, RHO, RIC3, RIMKLA, RIMS2, RIPPLY3, RMI1, RNASE1, ROBO4, ROM1, ROPN1L, RORB, RP1, RPA4, RPE65, RRH, RS1, RSKR, RSPH1, RTBDN, RUFY2, RUNDC3A, SAG, SAMD7, SASH1, SATB1, SATB2, SCAI, SCAMP5, SCG3, SCGB3A1, SCGN, SEL1L3, SELE, SERINC4, SEZ6, SEZ6L2, SFRP5, SGIP1, SH3TC2, SHANK2, SHANK3, SHROOM3, SIPA1L3, SLC12A5, SLC14A1, SLC16A1, SLC16A14, SLC16A3, SLC16A6, SLC16A8, SLC17A6, SLC19A1, SLC1A2, SLC1A7, SLC22A23, SLC24A1, SLC24A4, SLC25A29, SLC26A4, SLC26A7, SLC38A3, SLC43A2, SLC45A4, SLC4A10, SLC4A7, SLC4A8, SLC6A12, SLC6A13, SLC6A20, SLC6A6, SLC7A10, SLCO1A2, SLCO1B3, SLCO1C1, SLITRK3, SLITRK6, SMN1, SMOC2, SMPD3, SNAP91, SNRK, SNTB2, SNTG2, SORBS2, SORL1, SOWAHA, SOX9, SPAG8, SPINK4, SPOCD1, SPTBN5, SQLE, SRPK1, ST18, STARD8, STARD9, STK31, STMN2, STRA6, SULF1, SV2B, SVOP, SVOPL, SWAP70, SYF2, SYT1, SYT4, SYTL3, TACC1, TAF1C, TAFA3, TBXA2R, TC2N, TCF7L2, TECPR2, TEK, THBS4, THOC2, TIGD4, TLCD2, TLCD3B, TLNRD1, TLX2, TMA7, TMBIM6, TMEM132A, TMEM145, TMEM170A, TMEM237, TMEM74, TMEM98, TNFRSF14, TNRC6B, TNRC6C, TPD52, TPM3, TRH, TRIM36, TRPC3, TRPM6, TRPM7, TRPV4, TTC39C, TTYH1, TUBB4B, TULP1, UBAP1L, UBE3A, UHRF1, UNC119, USH2A, USP33, VAPA, VASN, VILL, VPS13C, VPS13D, VSTM2A, WFDC10B, WWC2, ZBTB20, ZBTB7A, ZEB2, ZFR2, ZFYVE27, ZFYVE28, ZGRF1, ZKSCAN1, ZMYND8, ZNF385B, ZNF541, ZNF800, ZNG1E, ZPBP
Column: pone.0182983.s009.xls-Blad1-Significantly_higher_expressed_in_the_RPE_compared_to_the_IE
Caption: 30 of these genes. For the complete lists of statistically differentially expressed genes see **S2 Table**  Significantly differentially expressed genes with FC5.(XLS)  Click here for additional data file

Genes (454): ABCB4, ABCB5, ABCC11, ABI3BP, ABTB3, ACTA2, ADAMTS16, ADGRD1, ADGRG2, AEBP1, AGA, AGPAT2, AGTRAP, AHNAK, AHNAK2, ALCAM, ALDH1L2, ALDH3A1, AMDHD1, AMOT, ANKRD29, ANKRD55, ANO4, ANXA1, ANXA9, AOX1, AP1S3, APEX1, APOBEC3G, APOD, AQP1, AQP5, AQP6, ARHGAP20, ARHGAP24, ARHGAP28, ARL4A, ASPN, ASS1, ATP1B3, ATP6V1C2, BACE2, BBOX1, BCL2A1, BEAN1, BIRC7, BLNK, BMAL2, BNC1, BNC2, BST1, C11orf52, C1RL, C1orf105, C1orf21, C8orf88, CABCOCO1, CAMP, CASP12, CASQ2, CAV1, CAVIN3, CBR1, CBR3, CBY1, CCBE1, CCDC122, CCDC3, CCN4, CCNG1, CD24, CD44, CD96, CDC42BPG, CDH13, CDH6, CEMIP, CES1, CFB, CFD, CHPT1, CHST9, CITED1, CKS1B, CLCA2, CLDN1, CMBL, CNN1, COL4A6, COLGALT2, CPA6, CPAMD8, CPNE5, CPS1, CRISPLD2, CRYBA2, CRYBA4, CRYBB1, CRYBB2, CRYBB3, CRYGB, CRYGC, CRYGD, CRYGS, CSRP1, CTDSPL, CYBRD1, CYP1B1, CYTIP, DAPK2, DCDC2, DCT, DDR1, DECR1, DEFB1, DES, DGKB, DGKG, DIO3, DIRAS3, DLGAP1, DMRTB1, DNTT, DOK7, DPYD, DRC11, DRD5, DSC1, DSEL, E2F8, EDNRB, EGLN3, EIF4E3, ELF3, ENC1, ENO1, EPDR1, ERICH5, ETNPPL, EXPH5, EYA4, F10, F2R, F5, FABP5, FAS, FBP2, FBXO40, FBXW10, FEZ1, FGF13, FGFBP2, FILIP1, FLRT1, FLRT3, FMO1, FRMD6, FZD10, GADD45A, GALM, GALNT12, GALNT14, GAS1, GAS6, GBP7, GDA, GFRA1, GGH, GJA1, GJA3, GJB2, GJB6, GLDN, GLI3, GLIS1, GLYATL1, GPC4, GPNMB, GPR161, GPX3, GREB1, GRID2, GRIN2A, GRM3, GRP, GRPR, GSTA3, GSTM1, GYG2, HACD4, HADH, HEBP1, HGF, HHATL, HPDL, HPGD, HRH1, HSPB2, HSPB3, HSPB7, HTR2A, IDO1, IFIT3, INHBA, INPP1, ISM1, JPH2, KANK2, KCNAB1, KCNJ12, KCNJ5, KDELR3, KIF26B, KLF5, KLHL14, KLHL32, KMO, KRT17, LAMB4, LDAF1, LENEP, LGALS1, LGSN, LIM2, LIPC, LOXL3, LPAR3, LRRC42, LSAMP, LTBP1, LXN, LY75, LY96, LYPD1, MAGED2, MAL2, MAMDC2, MCHR1, MCTP1, MDK, MECOM, MFAP5, MIA, MIF4GD, MIP, MLANA, MLPH, MRGPRF, MRPS6, MSLN, MXRA5, MYH11, MYL9, MYLK, MYOC, NCS1, NDRG2, NEBL, NECTIN3, NEXN, NIBAN1, NKAIN4, NLN, NMRK2, NPFFR2, NR2F1, NRAP, NTF3, NUBPL, NUP93, OGN, OMD, OPN3, OPTC, OTX1, OXTR, P2RX7, P3H2, P4HA2, PABPC5, PALM2AKAP2, PAPLN, PARD6G, PAX3, PAX6, PCDH7, PCSK9, PDE11A, PDE1A, PDGFD, PDZK1, PGAM2, PGM5, PITX2, PKP2, PLA2R1, PLD1, PLEK2, PLPP1, PLPP3, PLPP4, PNMT, POSTN, PPARG, PPIA, PPP1R17, PPP1R1B, PRAME, PRLR, PROK2, PROS1, PRPS2, PRUNE2, PSME1, PTGER4, PTGES, PTGR1, PWWP3B, PYDC1, QPCT, RAB17, RABGAP1L, RBFOX2, RBM24, RBM38, RBPMS, RELN, RGS4, RNASET2, RND2, RNF175, ROPN1, ROPN1B, ROR1, RORC, RPL5, RPL7, RPRML, RPS14, RPS3A, RRAD, RSPO1, RTKN2, RUNX2, S100A10, S100A4, S100A6, S100B, SACK1D, SAP30BP, SCGB1D1, SCGB1D2, SCNN1A, SCUBE2, SEMA5A, SERPINA5, SERPINB6, SFRP2, SGCD, SHC4, SHMT1, SLC13A4, SLC15A2, SLC16A10, SLC19A3, SLC22A4, SLC25A48, SLC34A2, SLC35F3, SLC36A2, SLC38A4, SLC5A8, SLC66A3, SLITRK5, SLN, SMIM43, SMPX, SMTNL2, SNCAIP, SNRPB, SNX17, SNX7, SOCS6, SOX1, SOX11, SPAG17, SPEG, SPMIP6, SPP1, SQOR, SRD5A2, STC2, STK32A, STOML2, STON1, STXBP6, SUPT3H, SVIL, SYNC, SYNDIG1, SYNGR2, SYNPR, TBC1D4, TCEA3, TENM4, TENT5B, TFAP2B, TFEC, TFPI2, TGFB3, TMEFF2, TMEM100, TMEM132C, TMEM158, TMEM255A, TMEM26, TMEM45A, TMT1A, TNFRSF17, TNFSF13, TNFSF15, TNNC1, TNNT1, TOMM34, TPD52L1, TPM1, TREM2, TRIM6, TSLP, TSPAN12, TSPAN2, TSPAN6, TSTD3P, TTC29, TUBA8, TXLNB, TYR, VCAM1, VIT, VSTM4, WDR72, WNT10A, WNT16, WNT2B, WNT4, WNT5A, WNT7A, WNT7B, ZC3HAV1L, ZCCHC18, ZIC1, ZIC2, ZIC3, ZNF280A
Column: pone.0182983.s009.xls-Blad1-Significantly_higher_expressed_in_the_IE_compared_to_the_RPE

Paper: PMC5565104
